Paper: PMC6777695
Gene lists read by software from the paper's tables and supplementary files (Rummagene). Names were converted to human gene symbols, whatever the organism studied; row order is not kept.

Column: ijmm-44-05-1855.nxml--Gene
Caption: an internal control. The sequences of the sense and antisense primers are listed in **Table I**  The sequences of primer used for reverse transcription-quantitative polymerase chain reaction analysisβ-actinICAM-1IL-4IL-5IL-6IL-13MMP-9Muc5acMuc5bTNF-αIL-1βMCP-1
Genes (7): IL5, IL4, ICAM1, CCL2, IL13, IL6, MMP9
